Paper: PMC5915445
Gene lists read by software from the paper's tables and supplementary files (Rummagene). Names were converted to human gene symbols, whatever the organism studied; row order is not kept.

Column: 41467_2018_3911_MOESM3_ESM.xls-Sheet1-Gene; 41467_2018_Article_3911.nxml--Gene
Caption: at the loci of rare and low frequency pLOFs are reported in Supplementary Data **1**  Supplementary Data 1
Genes (21): APOLD1, BTN3A2, CCDC66, CLHC1, DAP, EGFL8, ENPEP, FLG, GEM, GPR151, HLA-DQB1, IFIH1, IL33, MICA, PDE11A, PDE3B, PKHD1L1, PYGM, TMC3, TRIM40, ZKSCAN3

Column: 41467_2018_3911_MOESM4_ESM.xls-Sheet1-Gene
Caption: independent variants at the loci of common frequency pLOFs are reported in Supplementary Data **2**  Supplementary Data 2
Genes (20): ACYP2, AKR1E2, ANKDD1B, BTN3A2, CCHCR1, CFL1, CPN2, DNAAF4, FUT2, GSDMB, IQCK, LPL, MOB3C, OR2J1, OR4C11, OR4X2, PATE4, SLC35G6, TNK1, ZSCAN9
